Paper: PMC8594473
Source: Rummagene, which extracts columns of genes from supplementary tables. Genes are given as human symbols even where the study used another organism, and not in the table's order.

Column: supp_078954.121_Supplementary_tableS2.xlsx-Mut2-WT_seq; supp_078954.121_Supplementary_tableS2.xlsx-LB_Mut2-WT_seq
Caption: Supplemental Material
Genes (18): FLVCR2 GAA CAT QPCT TSHZ1 TGM2 DOCK11 SERPINA1 GUCY2C GCG ITGA2B MPG CGA GLS UGT8 GGCT GCA GLYAT
